Paper: PMC6375940
Gene lists read by software from the paper's tables and supplementary files (Rummagene). Names were converted to human gene symbols, whatever the organism studied; row order is not kept.

Column: 41598_2018_Article_37784.nxml--Sample
Caption: fracture callus composition was calculated as a ratio to the total callus volume (Table S**1**)  Categorization by X-ray, µCT, stereology, and EISUF1F2F3F4F5F6F7F8
Genes (6): ATP5PF, F2, F3, F5, F7, F8
